Paper: PMC11419820
Source: Rummagene, which extracts columns of genes from supplementary tables. Genes are given as human symbols even where the study used another organism, and not in the table's order.

Column: mmc1.docx-1-Gene_names
Genes (19): HSD3B1 CYP19A1 CAT HMOX1 FAS VLDLR LHCGR GPX1 SCD SOD1 CYP17A1 ESR2 SOD2 ESR1 CYP11A1 SREBF1 HSD17B1 FSHR NQO1
